Paper: PMC8231284
Source: Rummagene, which extracts columns of genes from supplementary tables. Genes are given as human symbols even where the study used another organism, and not in the table's order.

Column: vetsci-08-00109.nxml--Cytokines
Caption: To date, different cytokines are used as therapeutic agents (**Table 1**)  Cytokines used and approved as therapeutic agents in human medicineIFN-αIFN-βIFN-γTNF-αG-CSFGM-CSFIL-1IL-2IL-4IL-5IL-6IL-8IL-10IL-11EPO
Genes (8): EPO, IL10, IL11, IL1B, IL2, IL4, IL5, IL6
